Paper: PMC9977988
Gene lists read by software from the paper's tables and supplementary files (Rummagene). Names were converted to human gene symbols, whatever the organism studied; row order is not kept.

Column: asj-2021-0535.nxml--Collagens_identified_in_our_study
Caption: reported in the human body, this study identified 24 major collagens with 34 subtypes (**Table 2**)  Comparison of various types of collagen reported in the literature and identified in our study populationCOL1A1, COL1A2COL2A1COL3A1COL4A1COL5A1, COL5A2, COL5A3COL6A1, COL6A2, COL6A3, COL6A5, COL6A6COL7A1COL8A1, COL8A2COL9A1, COL9A2COL10A1COL11A1, COL11A2COL12A1-COL14A1COL15A1COL16A1COL18A1COL19A1COL20A1COL21A1COL22A1COL24A1COL25A1COL26A1COL27A1
Genes (18): COL16A1, COL18A1, COL4A1, COL14A1, COL24A1, COL19A1, COL25A1, COL15A1, COL7A1, COL12A1, COL2A1, COL21A1, COL10A1, COL20A1, COL26A1, COL3A1, COL27A1, COL22A1
